Paper: PMC8877569
Source: Rummagene, which extracts columns of genes from supplementary tables. Genes are given as human symbols even where the study used another organism, and not in the table's order.

Column: fpsyg-12-818197.nxml--Items
Caption: loadings value and hence were removed. The outcomes for factor loadings are depicted in **Table 2**  Model measurementAC1AC2AC3AC4AC5AC6AC7AC8AC9ASB1ASB2ASB3ASB4ASB5KH1KH2KH3KH4KH5KH6KH7KH8KH9KH10PE1PE2PE3PE4PE5PE6
Genes (16): ADCY5, ERF, ASB4, ADCY4, ASB1, ASB3, ADCY8, ADCY2, ADCY9, ADCY6, ADCY3, ADCY7, ADCY1, ASB2, ETV3, ASB5
